Paper: PMC11806351
Source: Rummagene, which extracts columns of genes from supplementary tables. Genes are given as human symbols even where the study used another organism, and not in the table's order.

Column: gkaf074_supplemental_file.pdf-4-GENE_NAME
Genes (20): ATG12, ATG13, ATG16L1, ATG16L2, ATG3, ATG4B, ATG5, ATG7, CPT1A, CYCS, LAMP1, LAMP2, MECP2, NDUFA13, NDUFC2, SMURF1, SNCA, SOD1, VDAC2, YWHAH
